Paper: PMC12370961
Source: Rummagene, which extracts columns of genes from supplementary tables. Genes are given as human symbols even where the study used another organism, and not in the table's order.

Column: 41467_2025_62629_MOESM3_ESM.xlsx-heatmap_data_1-Supplementary_Data_1_2000_most_variably_expressed_genes_in_CDS_and_EwS_tumoroids
Genes (1765): A2M, A2ML1, AADAT, AARD, ABCA1, ABCA13, ABCA4, ABCA5, ABCA6, ABCA9, ABCC9, ABI3BP, ABTB3, ACE, ACOX2, ACP3, ACSF2, ACSS1, ACSS3, ACTA2, ACTG2, ACTN2, ACVRL1, ADAM19, ADAM23, ADAMTS15, ADAMTS16, ADAMTS18, ADAMTS3, ADAMTS7, ADAMTS9, ADAMTSL1, ADAMTSL3, ADAMTSL4, ADARB2, ADCY1, ADCY2, ADCY8, ADCYAP1R1, ADGRA1, ADGRB1, ADGRB3, ADGRF5, ADGRG1, ADGRG2, ADGRG6, ADGRG7, ADGRL2, ADGRL3, ADORA1, ADRA1A, ADRA1B, ADRA2C, ADRB1, ADRB3, ADSS1, AFAP1L1, AFF2, AFF3, AGT, AIF1L, AIG1, AJAP1, AK7, AKAP12, AKR1B10, AKR1B15, ALCAM, ALDH1A1, ALDH1A3, ALDH1L1, ALK, ALPL, ALX1, ALX3, ALX4, AMBN, AMER2, AMOT, ANGPT1, ANGPT2, ANGPTL1, ANGPTL2, ANK1, ANKEF1, ANKRD29, ANKRD35, ANKRD55, ANKRD63, ANO1, ANOS1, ANPEP, ANXA1, AP1G1, AP1M2, APCDD1, APELA, APOBEC3C, APOE, APOL3, APOL4, AR, ARAP3, ARFGEF3, ARHGAP10, ARHGAP15, ARHGAP22, ARHGAP29, ARHGAP32, ARHGAP6, ARHGEF15, ARHGEF28, ARK2C, ARL4A, ARL4C, ARNT2, ARPP21, ARSI, ARSJ, ART3, ARTN, ARX, ASIC2, ASIP, ATOH8, ATP10A, ATP12A, ATP1A3, ATP1B1, ATP2B2, ATP2B3, ATP8A1, ATP9A, ATXN1, ATXN1L, AVPR1A, AXL, B3GALT1, B3GAT1, B3GNT5, B4GALNT3, B4GALT6, BAALC, BACE2, BACH2, BARHL2, BARX2, BASP1, BATF2, BCL11A, BCL11B, BCL6B, BDNF, BEAN1, BEND4, BEND7, BEX1, BEX2, BFSP2, BHLHE22, BHLHE40, BHLHE41, BICC1, BMP3, BMP5, BMP6, BMPER, BNC2, BOC, BOK, BPI, BRINP1, BRINP2, BRINP3, BRSK2, BTBD17, C11orf96, C14orf132, C1QA, C1QB, C1QC, C1QL2, C1QTNF1, C1QTNF6, C1S, C1orf115, C3orf70, C6, C7, CA12, CA8, CACNA1H, CACNA1I, CACNA2D2, CACNG3, CACNG4, CACNG8, CADM2, CALB1, CALCB, CALN1, CAMK1D, CAMK1G, CAMK2B, CAMK2N1, CAMSAP3, CAPN6, CARD10, CARMIL1, CAV2, CAVIN1, CAVIN2, CBLN2, CBLN4, CCDC152, CCDC169, CCDC74A, CCDC74B, CCK, CCL2, CCN1, CCN2, CCNE1, CCNJL, CD109, CD14, CD177, CD1D, CD22, CD24, CD33, CD38, CD44, CD55, CD7, CD70, CD74, CD79A, CD93, CDC42EP1, CDCP1, CDH1, CDH10, CDH12, CDH13, CDH2, CDH20, CDH3, CDH5, CDH6, CDH7, CDH8, CDHR1, CDK18, CDK6, CDKL2, CDKN1A, CDKN2A, CDS1, CDYL2, CEACAM6, CELF2, CEND1, CENPVL3, CER1, CERKL, CES3, CES4A, CETP, CFH, CFI, CGNL1, CHAT, CHI3L1, CHL1, CHMP4C, CHRDL1, CHRM1, CHRM2, CHRM3, CHRNA3, CHRNB2, CHRNB4, CHST15, CHST2, CHST8, CIROZ, CLCA1, CLDN1, CLDN5, CLEC2L, CLIC6, CLMN, CLMP, CLSTN2, CLVS2, CMKLR1, CMPK2, CMTM7, CNMD, CNN3, CNNM1, CNR1, CNTN1, CNTNAP3B, COBL, COL11A1, COL12A1, COL13A1, COL14A1, COL16A1, COL19A1, COL1A1, COL1A2, COL21A1, COL22A1, COL26A1, COL2A1, COL3A1, COL4A1, COL4A2, COL4A5, COL5A3, COL6A3, COL7A1, COL8A1, COL9A1, COLEC11, COLEC12, COMP, CORO1A, COX7A1, CP, CPB2, CPE, CPLX2, CPM, CPNE4, CPNE8, CPVL, CPXM1, CR1, CRABP1, CREB3L1, CREB5, CRH, CRHBP, CRISPLD1, CRLF1, CRYAB, CSDC2, CSMD3, CSPG4, CSRNP3, CSRP2, CT45A10, CT45A3, CTBP2, CTCFL, CTNND2, CTSC, CUX2, CXADR, CXCL1, CXCL10, CXCL11, CXCL14, CXCR4, CXXC4, CYB561, CYB5R2, CYBA, CYP1A1, CYP1B1, CYP24A1, CYP26A1, CYP2F1, CYP2J2, CYP4F22, CYP4V2, CYP7B1, CYRIA, CYYR1, DAB1, DACH1, DACH2, DACT2, DACT3, DAPK1, DAW1, DCC, DCDC2, DCN, DCX, DDAH1, DDX3Y, DENND2A, DENND2C, DGKB, DGKG, DGKK, DHRS3, DIO3, DISP3, DKK2, DKK3, DLC1, DLG2, DLGAP1, DLK1, DLL4, DLX1, DLX3, DLX4, DLX5, DLX6, DMD, DMRT1, DMRTA1, DNAH9, DNAJC12, DNASE1L3, DNER, DOCK10, DOCK11, DOCK5, DOK2, DOK5, DOK6, DPP4, DPP6, DPYSL3, DPYSL5, DRD1, DRD2, DSC2, DSCAML1, DSG2, DSP, DTNA, DTX1, DTX4, DUOX1, DUOX2, DUOXA2, DUSP10, DUSP2, DUSP4, DYNC1I1, DYNLT3, DYRK4, DZIP1, EBF2, ECEL1, ECHDC3, ECM1, ECM2, EDA2R, EDIL3, EDN2, EEF1A2, EFCC1, EFEMP1, EFNA5, EFNB2, EFS, EGFR, EGR1, EGR2, EHD2, EHD4, EIF1AY, ELAPOR2, ELAVL2, ELAVL4, ELFN1, ELL2, ELMO1, ELN, ELOVL4, EMP1, EN1, ENC1, ENOX1, ENPEP, ENPP1, ENPP2, ENPP3, ENTPD3, EPAS1, EPB41L4B, EPDR1, EPHA4, EPHA5, EPHA7, EPHB1, ERAP2, ERC2, ERG, ERICH5, ERVH48-1, ERVMER34-1, ESPN, ESPNL, ESRP1, ESRRB, ESRRG, ETS1, ETV1, ETV4, ETV5, EVA1A, EVX2, EXOC3L2, EYA2, EYA4, F2RL1, FABP7, FAM110B, FAM114A1, FAM131C, FAM149A, FAM163A, FAM163B, FAM171A1, FAM181B, FAM43B, FAM50B, FAM9C, FAP, FAT1, FBLN2, FBLN5, FBN1, FBN2, FBXL7, FCER1G, FCGR2A, FCHSD1, FERMT1, FERMT3, FES, FEZF1, FGD5, FGF1, FGF10, FGF13, FGF14, FGF19, FGF2, FGFBP1, FGFR2, FGFR3, FGG, FHL1, FIGN, FILIP1L, FKBP10, FKBP14, FLNC, FLRT1, FLRT3, FLT1, FLT4, FMO2, FMOD, FNDC1, FOLH1, FOSL1, FOXA1, FOXB1, FOXC1, FOXC2, FOXD1, FOXF1, FOXF2, FOXI3, FOXL1, FOXP2, FRAS1, FREM1, FREM2, FRK, FRMPD4, FRRS1, FRRS1L, FRZB, FUCA2, FUT1, FXYD5, FXYD6, FZD6, G0S2, GABARAPL1, GABBR2, GABRA3, GABRA5, GABRB3, GABRD, GABRG3, GADD45G, GADL1, GALNT13, GALNT14, GALNT15, GALNT16, GALNT17, GALNT3, GAP43, GAREM1, GAS6, GAS7, GASK1A, GATA6, GBP1, GBP2, GBP6, GBX2, GCA, GCNT1, GCNT4, GDF10, GDF15, GDF6, GDNF, GFRA1, GFRA2, GFRA3, GGT5, GHR, GIPC3, GJA3, GJA4, GJA5, GK, GLB1L3, GLDC, GLI1, GLRB, GLUL, GMFG, GNAO1, GNG12, GNG2, GOLGA7B, GOLIM4, GPC3, GPC4, GPNMB, GPR101, GPR137B, GPR142, GPR173, GPR174, GPR3, GPR4, GPR63, GPRC5B, GPRIN3, GPX3, GRB14, GRIA1, GRID1, GRID2, GRIK2, GRIK3, GRIK4, GRIK5, GRIN2A, GRIP2, GRM7, GRM8, GRP, GSC, GSTM1, GSTM4, GSTM5, GUCY1A1, GUCY1B1, GULP1, GYPC, GZMM, HAGHL, HAND2, HAPLN1, HAS3, HCLS1, HCN1, HCRTR1, HDGFL3, HES2, HEY1, HEY2, HGF, HIC1, HMCN1, HMGA2, HMGN5, HOOK1, HOXB13, HOXC10, HOXC11, HOXC12, HOXC4, HOXC6, HOXC8, HOXC9, HOXD10, HOXD11, HOXD12, HOXD13, HOXD9, HPSE2, HR, HRH1, HS3ST1, HS3ST2, HS3ST3A1, HS3ST3B1, HS3ST4, HS6ST2, HSD11B1, HSD17B2, HSPA12B, HSPA4L, HSPA6, HSPB8, HTR1F, HTR3B, HTR7, HTRA1, HTRA3, HUNK, ICA1, ICOSLG, ID2, ID4, IFI44L, IFIH1, IFITM2, IFNLR1, IGF1, IGF2, IGF2BP1, IGF2BP3, IGFBP1, IGFBP3, IGFBP5, IGFBPL1, IGFN1, IGLON5, IGSF1, IGSF10, IGSF11, IGSF21, IGSF9, IKZF1, IL13RA1, IL18R1, IL1R1, IL26, IL2RG, IL31RA, IL34, IL6R, INHBA, INHBB, INSC, IRAK3, IRF4, IRX1, IRX2, ISL1, ISLR2, ISM2, IST1, ITGA10, ITGA11, ITGA4, ITGA8, ITGA9, ITGB2, ITGB3, ITGB8, ITM2A, ITPKA, JAG1, JAKMIP2, JAM3, JHY, JPH1, JPH3, KANK1, KASH5, KCNA2, KCNE3, KCNE4, KCNF1, KCNG1, KCNH3, KCNH5, KCNH7, KCNIP1, KCNIP3, KCNJ10, KCNJ12, KCNJ2, KCNJ3, KCNJ6, KCNJ8, KCNK2, KCNK3, KCNK9, KCNMA1, KCNQ3, KCNQ5, KCNS3, KCNT2, KCTD12, KCTD15, KCTD17, KDM5D, KDR, KHDRBS3, KIAA1549, KIAA1549L, KIAA1755, KIF19, KIF1A, KIF21A, KIF21B, KIFC3, KIRREL3, KIT, KLF9, KLHL14, KLHL4, KMO, KRT17, KRT19, KRT25, KRT27, KRT8, L1TD1, L3MBTL4, LAMA1, LAMA2, LAMA3, LAMA4, LAMC3, LAPTM5, LARGE1, LBP, LCP1, LDB2, LEPR, LGALS1, LGALS3, LGALS3BP, LGI2, LHFPL2, LHFPL4, LHX2, LHX9, LIF, LIN28B, LINGO2, LIPG, LIPH, LIPI, LMO3, LMX1A, LMX1B, LONRF2, LOXHD1, LOXL1, LOXL2, LOXL4, LPAR4, LPCAT2, LPL, LRATD1, LRCH2, LRG1, LRRC55, LRRC61, LRRCC1, LRRK1, LRRN1, LRRN2, LRRTM3, LRRTM4, LSAMP, LTBR, LTK, LUM, LXN, LYPD6, LYVE1, MAB21L3, MACROH2A2, MAF, MAFA, MAML2, MAMLD1, MAN1A1, MAP1B, MAP2, MAP3K21, MAP9, MAPK8IP3, MARCHF4, MARCKS, MATK, MATN2, MBNL3, MBP, MCC, MCEMP1, MCF2, MCTP2, MDGA2, ME1, MED12L, MEF2C, MEIS2, MEIS3, MEOX2, MEST, MET, METRN, MFAP4, MFNG, MFSD2A, MGAT3, MGLL, MGP, MGST1, MGST2, MICAL2, MILR1, MIPOL1, MKRN3, MLC1, MMP16, MMP2, MMP9, MMRN1, MOB3B, MOXD1, MPEG1, MPPED2, MPST, MRGPRF, MROH2A, MS4A8, MSC, MSI1, MSR1, MSRB3, MSX1, MSX2, MTAP, MTURN, MTUS1, MUC16, MX2, MXRA5, MYBPC1, MYBPC2, MYCN, MYH14, MYO16, MYO5B, MYO6, MYO7A, MYOC, MYOF, MYPN, MYRIP, NAV2, NAV3, NCALD, NCAM1, NCAM2, NCAN, NCKAP1L, NDST3, NDST4, NECAB2, NEDD9, NEFH, NEFL, NEGR1, NEK11, NEK9, NELL1, NELL2, NES, NETO1, NETO2, NEUROD2, NEUROD6, NEXMIF, NFAM1, NFATC2, NFILZ, NFKBIZ, NGEF, NHS, NHSL1, NHSL2, NID1, NID2, NKAIN1, NKAIN4, NKX2-2, NKX2-5, NLGN4X, NLGN4Y, NMU, NMUR2, NNAT, NOL4, NOS1, NOS2, NOVA2, NPAS2, NPAS3, NPR1, NPTX1, NPTX2, NPTXR, NPW, NPY, NPY1R, NPY5R, NQO1, NR0B1, NR2F1, NRG1, NRG3, NRIP1, NRK, NRP1, NRP2, NRROS, NRXN3, NSG1, NSG2, NSUN7, NT5E, NTF3, NTM, NTN1, NTN4, NTNG1, NTRK2, NTSR1, NUAK1, NUDT10, NUDT11, NUDT16, NUP210, NUP62CL, NUPR1, NWD1, NXPH2, NXPH3, OAS1, OCIAD2, ODAD2, OLFM3, OLFML1, OLFML2A, OLFML2B, OLFML3, OLIG1, OLIG2, OPCML, OR4E2, OSBPL10, OSGIN1, OSR1, OTX2, P2RX7, P2RY6, PADI2, PAK3, PAM, PAMR1, PAPSS2, PAQR5, PARD6B, PARM1, PARVB, PARVG, PAX1, PAX3, PAX6, PAX7, PAX8, PAX9, PBX3, PCDH1, PCDH10, PCDH11X, PCDH11Y, PCDH17, PCDH18, PCDH7, PCDH8, PCDHB6, PCDHGA11, PCDHGA12, PCDHGB5, PCDHGB7, PCDHGC4, PCNX2, PCSK1, PCSK2, PCSK5, PCSK6, PCSK9, PCYT1B, PDE10A, PDE1A, PDE1B, PDE1C, PDE3A, PDE8B, PDGFA, PDGFC, PDGFD, PDGFRA, PDK4, PDLIM1, PDLIM3, PDLIM4, PDPN, PDZD2, PDZRN3, PEAR1, PECAM1, PEG10, PEG3, PENK, PGLYRP2, PGM5, PHACTR2, PHACTR3, PHF21B, PHKA1, PHLDA1, PHLDB2, PHLPP2, PHOSPHO1, PHYHD1, PHYHIPL, PI15, PIANP, PIEZO2, PIK3CG, PIP5K1B, PITX1, PITX2, PIWIL2, PKHD1, PKIA, PKIB, PKNOX2, PKP1, PKP2, PLA2G3, PLA2G4A, PLA2R1, PLAAT3, PLAAT4, PLAGL1, PLAT, PLBD1, PLCB4, PLCXD3, PLD5, PLEKHA8, PLEKHF1, PLEKHG1, PLEKHG4B, PLEKHS1, PLIN2, PLK2, PLP2, PLPP3, PLSCR4, PLVAP, PLXNA2, PLXNA4, PLXND1, PMAIP1, PMEPA1, PMP22, PNLDC1, PNMA3, PNOC, PODN, PODXL, POPDC1, POSTN, POU3F1, POU3F2, POU3F3, POU4F2, POU6F2, PPARGC1A, PPFIBP2, PPIC, PPM1H, PPP1R14C, PPP1R1A, PPP1R1B, PPP1R3A, PPP1R3C, PRAC1, PRAG1, PRCP, PREX1, PRICKLE2, PRKAA2, PRKCB, PRKD1, PRKG1, PRMT8, PROCR, PROX1, PRR5L, PRRG3, PRRT4, PRRX1, PRSS33, PRSS35, PRSS56, PRTG, PRUNE2, PSD, PTCHD1, PTCHD4, PTGER2, PTGER3, PTGES, PTGIR, PTGIS, PTH2R, PTN, PTPN13, PTPN18, PTPN22, PTPN5, PTPN6, PTPN7, PTPRE, PTPRH, PTPRM, PTPRN, PTPRZ1, PTX3, PWWP3B, PXDN, PYGL, PYGO1, QRFPR, RAB27B, RAB31, RAB32, RAB33A, RAB34, RAB39B, RAB3C, RAI14, RAMP1, RANBP17, RANBP3L, RAP1GAP, RAP1GAP2, RAPGEF4, RAPGEF5, RARB, RARRES2, RASAL1, RASAL3, RASEF, RASGEF1B, RASIP1, RASSF2, RASSF8, RAX, RBM11, RBM20, RBM24, RCAN2, RCVRN, RELN, RET, RETREG1, RFX4, RGMA, RGS11, RGS17, RGS7BP, RHBDL2, RHOD, RHOJ, RIMBP2, RIMS1, RIMS2, RIPK4, RIPOR2, RIPOR3, RND3, RNF150, RNF152, RNF157, RNF175, RNF182, RNF212, ROR2, RORB, RPH3A, RPS4Y1, RPS6KA2, RPS6KA6, RSAD2, RSPO2, RTN1, RUBCNL, RUNX1, RUNX1T1, RUNX3, RXRG, RYR2, S100A10, S100A11, S100A16, S100B, S1PR1, SAGE1, SALL1, SAMD11, SAMD12, SAMD4A, SAMD5, SBSPON, SCARA5, SCG2, SCG3, SCGB3A2, SCIN, SCN2B, SCN5A, SCN7A, SCN9A, SCNN1A, SCNN1B, SCRN1, SDC1, SDC4, SDK2, SDSL, SECTM1, SELENBP1, SELENOM, SELENOP, SEMA3A, SEMA3D, SEMA3E, SEMA5A, SEMA5B, SEMA6A, SEMA6D, SERPINB1, SERPINE1, SERTM1, SEZ6L, SFMBT2, SFRP2, SGCD, SGIP1, SGSM1, SH2D2A, SH3BP4, SH3GL3, SH3RF2, SH3RF3, SH3TC1, SHC3, SHC4, SHISA2, SHISA3, SHISA6, SHISA7, SHISA9, SHISAL1, SHROOM3, SHROOM4, SHTN1, SIAH3, SIM2, SIPA1L2, SIX3, SLAIN1, SLC13A5, SLC16A11, SLC16A12, SLC16A3, SLC16A7, SLC17A6, SLC17A7, SLC17A8, SLC17A9, SLC18A3, SLC18B1, SLC1A1, SLC1A2, SLC1A3, SLC1A6, SLC24A3, SLC26A7, SLC26A9, SLC2A10, SLC2A9, SLC30A3, SLC34A2, SLC35F1, SLC35F3, SLC38A5, SLC4A10, SLC4A4, SLC6A15, SLC7A3, SLC7A8, SLC8A1, SLC8A2, SLC8A3, SLCO1A2, SLCO2A1, SLCO2B1, SLCO3A1, SLCO5A1, SLFN11, SLFN12, SLIT2, SLITRK2, SLITRK3, SLITRK4, SLITRK6, SMOC2, SMPDL3B, SNAP25, SNCA, SNED1, SNTG1, SOCS2, SOD3, SORCS1, SORCS2, SORCS3, SORL1, SOWAHA, SOWAHD, SOX1, SOX11, SOX17, SOX2, SOX6, SOX9, SP100, SP140L, SP7, SPAAR, SPARCL1, SPART, SPATA13, SPATA18, SPATA6L, SPESP1, SPHKAP, SPINK1, SPOCK1, SPON1, SPON2, SPP1, SPRED3, SPRY1, SPRY2, SPRY4, SPSB4, SPTB, SPTLC3, SPX, SRGN, SRPX, SRRM4, SSTR1, SSX7, ST6GAL2, ST6GALNAC5, ST8SIA1, ST8SIA2, ST8SIA4, STARD8, STAT4, STAT5A, STEAP1, STEAP2, STEAP3, STK26, STK33, STMN4, STOX2, STX11, STXBP6, SULF2, SULT1C4, SULT1E1, SUOX, SUSD2, SUSD4, SUSD5, SV2B, SV2C, SVEP1, SYBU, SYCP1, SYK, SYN1, SYN3, SYNDIG1, SYNM, SYNPO, SYNPR, SYT1, SYT14, SYT17, SYT2, SYT4, SYT6, SYTL1, SYTL5, TACC2, TAGAP, TAGLN3, TBC1D9, TBR1, TBX1, TBX15, TBX20, TBX3, TBX5, TBXA2R, TCEAL5, TCERG1L, TCIM, TDRP, TECTA, TEK, TEKT2, TENM1, TENM3, TENM4, TESC, TEX15, TF, TFAP2B, TFAP2C, TFCP2L1, TFPI2, TG, TGFA, TGFB1I1, TGFB2, TGFBR2, TGM2, THBD, THBS1, THBS2, THSD4, THSD7B, THY1, TIAM1, TIE1, TIMP3, TINAGL1, TINCR, TIPE3, TKTL1, TLE1, TLE4, TLL1, TLR3, TM4SF1, TMEM100, TMEM119, TMEM132B, TMEM132C, TMEM132D, TMEM132E, TMEM151A, TMEM151B, TMEM176A, TMEM176B, TMEM178B, TMEM200A, TMEM204, TMEM215, TMEM221, TMEM229A, TMEM233, TMEM255A, TMEM35A, TMEM37, TMEM45A, TMEM47, TMEM71, TMEM88, TMLHE, TMOD1, TMPRSS4, TMSB15A, TMT1B, TMTC1, TNC, TNFAIP2, TNFAIP6, TNFRSF10C, TNFRSF1B, TNFRSF21, TNFRSF4, TNFSF13B, TNIK, TNN, TNNI3, TNNT1, TNR, TNS1, TNS3, TOX, TOX2, TP63, TPD52L1, TPTE2, TRABD2B, TRAM1L1, TRH, TRHDE, TRIM22, TRIM36, TRIM55, TRIM61, TRIM67, TRPC4, TRPC6, TRPM2, TRPM3, TRPM8, TRPV2, TRPV4, TSHZ2, TSHZ3, TSPAN13, TSPAN2, TSPAN7, TSPAN8, TSPYL5, TST, TSTD1, TUBA4A, TUBB2B, TUSC1, TYRP1, UBASH3B, UBE2QL1, UCHL1, UCP2, UGGT2, UGT3A2, UGT8, ULBP3, UNC13A, UNC13D, UNC5A, UNC5C, UNC5D, UNC80, UPP1, USP3, USP9Y, UST, UTS2, UTS2B, UTS2R, UTY, VAT1L, VAV1, VAX1, VCAN, VGF, VGLL3, VIL1, VIM, VMO1, VSNL1, VSTM4, VWA5B1, WASF3, WDR17, WHRN, WIPF3, WIPI1, WNK4, WNT10A, WNT11, WNT16, WNT5A, WNT5B, WNT6, WSCD1, WSCD2, WT1, WWTR1, XAGE1A, XAGE1B, XDH, XG, XKR4, ZBTB16, ZBTB46, ZBTB8B, ZCCHC12, ZDHHC15, ZDHHC2, ZFHX4, ZFP92, ZFPM2, ZFY, ZIC1, ZIC3, ZIC4, ZIC5, ZMAT1, ZMAT4, ZNF215, ZNF257, ZNF385D, ZNF423, ZNF462, ZNF469, ZNF503, ZNF516, ZNF521, ZNF536, ZNF556, ZNF560, ZNF703, ZNF711, ZNF727, ZNF804A
